Paper: PMC9437562 (part 6 of 6)
Gene lists read by software from the paper's tables and supplementary files (Rummagene). Names were converted to human gene symbols, whatever the organism studied; row order is not kept.

Column: can-21-3836_suptable_6_suppst6.xlsx-Malignant_Phos1-gene
Caption: Click here for additional data file
Genes (276): ABHD17C ABHD2 ACADVL ADAM10 ADAM28 ADGRF1 AGMO AGR3 AGRN AHR AKAP13 ALOX5 ALS2CL AMN ANKFN1 ANKRD36 ANKRD36C ANO1 ANXA1 ANXA10 ANXA2 ANXA4 ARHGEF16 ARHGEF28 ARID2 ASAP2 ATF6 ATP7B B2M B3GALT5 B4GALT5 BACE2 BANK1 BCAS1 BPIFB1 BTNL8 C12orf75 C1GALT1 CA1 CAMK2N1 CAPN5 CAPN8 CAPN9 CASR CBLB CCDC198 CCL18 CCSER1 CD52 CDC42BPA CDK10 CFD CHD2 CHIT1 CHKA CHN2 CHRNA7 CLDN18 CLDN23 CLEC12A CLINT1 COL17A1 COL27A1 CRACD CTSE CWC25 CXCL3 CYP2C19 CYP3A5 DGKH DHRS9 DHX15 DICER1 DNAJC1 DST EHMT1 ELF3 EPS8L1 EPS8L3 ERN2 EXOC6B EZR F5 FA2H FAM120A FAM177B FAM185A FAM3D FER1L6 FHL2 FMN1 FOS FOSB FOXP1 FTL GAP43 GAREM1 GCNT3 GDA GMDS GNAQ GULP1 HDAC7 HNF4A HNF4G HS3ST1 HSPG2 ID1 IER2 IGF2BP2 IGF2R INF2 INPP4B ITGA2 ITGA6 JUNB KCNC4 KCND2 KIF13B KLF2 KLF4 KLF5 KLF6 KRT19 LCN2 LDLR LGALS4 LIMA1 LINGO1 LIPH LMO7 LPCAT4 LPP LRP4 LSAMP LYZ MACC1 MAGI1 MAP3K5 MAP4K4 MAX MBNL2 MCL1 MCU MDM4 MECOM MEF2A MEIS2 MGLL MICALL2 MPHOSPH8 MRTFA MSR1 MTHFD1L MTMR11 MUC13 MUC4 MUC5AC MYEOV MYO1E MYO6 MYRF NAALADL2 NALF1 NHSL3 NPSR1 NR3C2 NRG3 NT5C3A ONECUT2 ONECUT3 OXR1 PAQR8 PARP8 PCMTD1 PCSK5 PDLIM5 PEAK1 PGCKA1 PHACTR2 PHIP PIAS1 PIK3C2G PKHD1 PLAC8 PLAT PLBD1 PLEKHA5 PLS1 POF1B POMGNT1 PPARG PPP1R12A PRKCA PROM1 PRSS12 PRSS22 PRSS3 PSCA PSD3 PSEN1 PSMD1 PTPRK PTPRN2 PTPRR RAB11FIP1 RABGAP1L RAD9A RALGPS1 RAP1B RASA2 RASEF RASGEF1B RASSF6 REG4 RERGL RGS6 RNGTT S100A4 S100A6 SAMD12 SCAF11 SDCBP2 SH3RF1 SHROOM3 SIDT1 SLC12A2 SLC17A9 SLC26A3 SLC44A4 SLC9B2 SMAD3 SOX4 SPATS2L SPSB3 SPTLC2 SSH3 STEAP2 SYT8 SYTL2 SYTL4 TASP1 TCF7L2 TCIM TCIRG1 TCN1 TENT5B TFF1 TFF2 THSD4 TM4SF4 TMC5 TMEM117 TMEM181 TMEM63A TNIK TPM3 TRIM31 TRIP10 TRNP1 TSPAN1 TSPAN3 TSPAN8 UACA UBA6 UGT8 ULK3 URI1 USH1C USP33 VILL VMP1 XKR6 XRN1 ZBTB20 ZFP36

Column: can-21-3836_suptable_6_suppst6.xlsx-Malignant_Imm-Unnamed_0
Caption: Click here for additional data file
Genes (299): AAK1 ABCA1 ABR ACAP2 ACER3 ACSL4 ACSM3 ADAM19 ADAM28 ADAP2 ADPGK AIF1 AKT3 ALOX5 ALOX5AP AOAH APBB1IP ARHGAP15 ARHGAP18 ARHGAP22 ARHGAP25 ARHGAP31 ARRB2 ARSB ATG7 ATP2B1 ATP8B4 AXL BACH1 BCL11A BMP2K BNC2 C1orf162 C5AR1 C9orf72 CBL CCDC170 CCDC181 CCDC88A CD14 CD36 CD44 CD53 CD83 CD86 CDK14 CDK19 CEP170 CHIT1 CHN2 CHST11 CIITA CLEC7A CMTM7 CNTLN CNTRL COLEC12 CORO1C CPED1 CPVL CSF1R CSF2RA CXCL3 CYP27A1 CYRIA CYTH1 DENND1A DENND4A DISC1 DMXL2 DNAAF9 DOCK10 DOCK11 DOCK2 DOCK4 DOCK8 DSE EEIG2 ELF2 ELMO1 EML4 ENPP2 ENTPD1 EPB41L2 EPB41L3 EPSTI1 ETV6 EVL EXOC6 FAM13B FAR2 FCGR2A FCGR2B FCGR3A FCHSD2 FGD2 FGD4 FLI1 FMN1 FMNL2 FNBP1 FOXN3 FPR1 FPR3 FRMD4A FYB1 GAB2 GAS7 GK GNA13 GNAQ GNB4 GPCPD1 GPRIN3 GRB2 GRK3 HAVCR2 HCK HDAC9 HERC1 HLA-DRA HNRNPH1 HS3ST2 ID2 IFI16 IKZF1 IL17RA IL18 IL1RAP INHBA INPP5D INSYN2B IQGAP2 IRAK3 ITGAX ITPR1 JAK2 JAML KCNAB2 KCNMA1 KCNMB1 KLF6 KMO LAT2 LCP1 LCP2 LDLRAD4 LIMS1 LITAF LPAR6 LPCAT2 LRRK1 LSAMP LST1 LY86 MAFB MAN1A1 MANBA MAP2K1 MARCHF1 MARCO MB21D2 MCTP1 MCUB MDFIC MEF2A MERTK MITF MKRN3 MNDA MOB3B MRC1 MS4A4A MS4A6A MSR1 MXD1 MYO1F MYO5A MYO9B NABP1 NAIP NCEH1 NCKAP1L NEGR1 NFAM1 NPL NR4A3 OLR1 OSBPL11 OSBPL1A OSBPL3 OSBPL8 PALD1 PAPSS2 PAQR3 PDE3B PDE4B PHACTR2 PHTF2 PIAS1 PICALM PIK3AP1 PIK3R5 PIP4K2A PLCL2 PLEKHA2 PLXDC2 PLXNC1 PPARG PRKCB PTK2B PTPN22 PTPRC PTPRJ QKI QTMAN RAB11A RAB31 RAP1A RAPGEF1 RASAL2 RASSF1 RASSF4 RB1 RBPJ RFX2 RGS1 RIN3 RNF13 RNF130 RNF149 RTN1 RUNX3 SAMHD1 SAMSN1 SBF2 SEPTIN6 SFMBT2 SGK1 SH2B3 SH3KBP1 SHANK3 SLC11A1 SLC16A10 SLC1A3 SLC2A3 SLC8A1 SLC8B1 SLC9A9 SLCO2B1 SMAP2 SNX10 SNX2 SPI1 ST3GAL6 STAB1 STAC STARD13 STK10 STK17B STK4 SUSD6 SYK TBC1D22A TBXAS1 TCF12 TCF4 TENT2 TET2 TET3 TFEC TFRC TG TGFBI TNFAIP8 TNS3 TPK1 TPRG1 TRPS1 TYMP UBASH3B UBE2E2 USP15 UVRAG VAV3 VCAN VOPP1 VPS8 VSIG4 WDFY2 WDFY4 WDR49 WDR7 WIPF1 ZEB2 ZNF331 ZNF438 ZNF804A ZSWIM6

Column: can-21-3836_suptable_6_suppst6.xlsx-Malignant_Imm-gene
Caption: Click here for additional data file
Genes (398): AAK1 ABCA1 ABR ACAP2 ACER3 ACP5 ACSL4 ACSM3 ADAM19 ADAM28 ADAP2 ADPGK AIF1 AKT3 ALOX5 ALOX5AP ANKRD44 ANLN ANXA1 AOAH APBB1IP APOC1 APOE APOLD1 ARHGAP11B ARHGAP15 ARHGAP18 ARHGAP22 ARHGAP25 ARHGAP31 ARRB2 ARSB ASAP1 ATAD2 ATG7 ATP1B3 ATP2B1 ATP8B4 AURKB AXL BACH1 BCL11A BCL2 BMP2K BNC2 BRCA1 BRCA2 BRIP1 C1QA C1QB C1QC C1orf162 C21orf58 C5AR1 C9orf72 CAPG CBL CCDC170 CCDC18 CCDC88A CCL18 CD14 CD36 CD44 CD52 CD53 CD68 CD74 CD83 CD86 CDK14 CDK19 CENPE CENPF CENPP CEP128 CEP152 CEP170 CERS6 CHD9 CHIT1 CHN2 CHST11 CIITA CLEC7A CLSPN CMTM7 CNTLN CNTRL COLEC12 CORO1C COTL1 CPED1 CPVL CSF1R CSF2RA CSF3R CTSB CTSS CXCL3 CYP27A1 CYRIA CYTH1 DENND1A DENND4A DIAPH2 DIAPH3 DISC1 DMXL2 DNAAF9 DOCK10 DOCK11 DOCK2 DOCK4 DOCK8 DPYD DSE EEIG2 ELF2 ELMO1 EML4 ENPP2 ENTPD1 EPB41L2 EPB41L3 EPSTI1 ETV6 EVL EXOC6 EZH2 FAM13B FAR2 FCER1G FCGR2A FCGR2B FCGR3A FCHSD2 FGD2 FGD4 FLI1 FMN1 FMNL2 FNBP1 FOXN3 FPR1 FPR3 FRMD4A FRMD4B FYB1 GAB2 GAS2L3 GAS7 GK GNA13 GNAQ GNB4 GPCPD1 GPNMB GPRIN3 GRB2 GRK3 GSAP GSN GTSE1 HAVCR2 HCK HDAC9 HERC1 HLA-DMB HLA-DPA1 HLA-DPB1 HLA-DQA1 HLA-DQB1 HLA-DRA HLA-DRB1 HLA-DRB5 HNRNPH1 HS3ST2 ID2 IFI16 IFNGR1 IKZF1 IL17RA IL18 IL1RAP INHBA INPP5D INSYN2B IQGAP2 IRAK3 ITGAX ITGB2 ITPR1 ITPR2 JAK2 JAML KCNAB2 KCNMA1 KCNMB1 KIF14 KIF18B KIF20B KLF6 KMO KNL1 KYNU LAPTM5 LAT2 LCORL LCP1 LCP2 LDLRAD4 LIMS1 LITAF LPAR6 LPCAT2 LRMDA LRP4 LRRK1 LSAMP LST1 LY86 LYZ MACROH2A1 MAFB MAML2 MAN1A1 MANBA MAP2K1 MARCHF1 MARCO MB21D2 MBNL1 MCF2L2 MCTP1 MCUB MDFIC MEF2A MEF2C MELK MERTK MIS18BP1 MITF MKI67 MKRN3 MNDA MOB3B MRC1 MS4A4A MS4A6A MSR1 MXD1 MYO1F MYO5A MYO9B NABP1 NAIP NCEH1 NCKAP1L NEGR1 NFAM1 NIBAN1 NPL NR4A3 NSD2 NTM NUSAP1 OLR1 OMD OSBPL11 OSBPL1A OSBPL3 OSBPL8 PALD1 PAPSS2 PAQR3 PBX3 PDE3B PDE4B PDS5B PHACTR2 PHTF2 PIAS1 PICALM PIK3AP1 PIK3R5 PIP4K2A PLCL2 PLEKHA2 PLXDC2 PLXNC1 POLQ PPARG PRKCB PSAP PTK2B PTPN22 PTPRC PTPRJ QKI QTMAN RAB11A RAB31 RAD51AP1 RAP1A RAPGEF1 RASAL2 RASSF1 RASSF4 RB1 RBL1 RBPJ RFX2 RGS1 RIN3 RNF13 RNF130 RNF149 RRM2 RTN1 RUNX3 SAMHD1 SAMSN1 SBF2 SCLT1 SEPTIN6 SFMBT2 SGK1 SH2B3 SH3BGRL SH3KBP1 SLC11A1 SLC16A10 SLC1A3 SLC2A3 SLC8A1 SLC8B1 SLC9A9 SLCO2B1 SMAP2 SMC4 SNX10 SNX2 SPI1 SPP1 SRGAP2 SRGN ST3GAL6 STAB1 STAC STARD13 STK10 STK17B STK4 SUSD6 SYK TAOK3 TBC1D22A TBXAS1 TCF12 TCF4 TENT2 TET2 TET3 TFEC TFRC TG TGFBI TIAM1 TNFAIP8 TNS3 TOP2A TPK1 TPRG1 TRIM13 TRPS1 TYMP TYROBP UBASH3B UBE2E2 USP15 UVRAG VAV3 VCAN VIM VOPP1 VPS8 VSIG4 WDFY2 WDFY4 WDR49 WDR7 WIPF1 ZEB2 ZNF331 ZNF438 ZNF804A ZSWIM6
